Gene lists read by software from the paper's tables and supplementary files (Rummagene). Names were converted to human gene symbols, whatever the organism studied; row order is not kept.

Genes (5): ATP5PF, F2, F3, F5, TNXB
Column: IDRD_27_1803448.nxml--Formula
Caption: factor (f2), and difference factor (f1) were calculated and listed in Tables 3 and **4**  Kinetic analysis of release data from tenoxicam (TNX) nanostructure lipid carriersZero orderTNXF1F2F3F4F5F6

Paper: PMC7470136
